Paper: PMC5676072
Gene lists read by software from the paper's tables and supplementary files (Rummagene). Names were converted to human gene symbols, whatever the organism studied; row order is not kept.

Column: ACEL-16-1208.nxml--Sirtuin
Caption: that early embryonic development is reported to be normal in most sirtuin‐knockout mice; however, Sirt**1**  Sirtuin functions and mechanisms of action in stem cellsSIRT1SIRT2SIRT3SIRT6SIRT7
Genes (5): SIRT3, SIRT1, SIRT6, SIRT2, SIRT7
